Paper: PMC11377749
Gene lists read by software from the paper's tables and supplementary files (Rummagene). Names were converted to human gene symbols, whatever the organism studied; row order is not kept.

Column: 44318_2024_158_MOESM1_ESM.docx-7-Target_gene
Genes (13): CD74, CFTR, CLCN5, DHPS, DMD, HEXA, LMNA, MYBPC3, NCOR2, PCSK9, PDCD1, PIGA, ROS1
